Paper: PMC6250818
Gene lists read by software from the paper's tables and supplementary files (Rummagene). Names were converted to human gene symbols, whatever the organism studied; row order is not kept.

Column: fgene-09-00544.nxml--TrF
Caption: HTML5 gene list enrichment analysis tool”: http://amp.pharm.mssm.edu/Enrichr/ (Chen et al., 2013; Kuleshov et al., 201**6**)  Results of “ChEA 2016” analysis for 96 ≪stemness genes≫ showing elevated expression in TAMRA+ Krebs-2 carcinoma cells relative to TAMRA− cells, with regard to enrichment with SOX2/OCT4/POU5F1/NANOG/KLF4/c-MYC binding sitesSOX2OCT4POU5F1NANOGKLF4CMYCMYC
Genes (5): POU5F1 MYC SOX2 NANOG KLF4
